Paper: PMC11178535 (part 1 of 2)
Source: Rummagene, which extracts columns of genes from supplementary tables. Genes are given as human symbols even where the study used another organism, and not in the table's order.

Column: jci-134-175619-s089.xlsx-DEG_WT_CHIR_v_WT_DMSO-ensembl_gene_id
Genes (370): SAMD15, UTRN, GABBR2, NTRK1, INHA, ZBTB38, SPRY1, OXCT2, DIRAS3, DHRS9, UTF1, PDE2A, HBP1, PODXL, ART5, SOCS1, PRKG2, AHRR, CFI, CYP26A1, ID1, SOCS3, PLXNA2, LDHD, CLU, ADGRG5, PLA2G4B, IL10, USH1G, PLAU, ERAP2, HJV, CFP, SP5, GDF2, PECAM1, AKT3, KRT10, FOLR1, DTX4, CYP17A1, CPZ, PRF1, UBALD1, ZNF737, BHLHA15, PDK4, PRSS2, HSPA6, OR51B2, PGR, BBS12, ICA1L, B3GNT8, BACH2, ID2, EIF4E3, SLC16A5, RRAGD, CHN1, RTN2, KLHL24, LRATD1, C1orf226, S1PR1, CD69, FNDC4, MME, PRICKLE1, ACSM1, IGF1, QRICH2, TMEM86A, B3GAT1, FNDC5, PYCARD, CBLN3, ARMC9, CD226, ADAP1, MAGI1, NPR2, ABCA5, COX6B2, SLC52A3, ZSCAN18, H2BC7, RHEBL1, P2RX1, PTGDR2, GBP2, FAXC, SCG3, RAB6B, TGFBI, MAJIN, TSPAN12, IQSEC3, SOBP, PCED1B, HYAL1, FOXO1, OSGIN1, CAMK2B, H4C15, DUSP8, NT5DC4, PARP15, ZSWIM4, BTBD8, ADAM19, SACK1F, NYNRIN, CT47A11, IGSF1, HNMT, MAS1L, MYOM1, GABRQ, ATP9A, CRIP2, APOL4, SEMA4D, PLAAT3, ADAMTS14, RYR1, GAL3ST2, EPS8L3, KLF7, ARL4A, PLVAP, BCAS3, IL10RA, ZNF682, GSDMD, PLA2G2D, KDM6B, BMF, CLUL1, SESTD1, PRTN3, TXNDC2, GABRE, SMIM14, MLXIPL, TRPV6, FBXO25, MAG, LIPG, GYG2, FIBCD1, FILIP1, SAMD5, COL15A1, DHX58, ARMCX1, DTNB, NATD1, PANX2, GLRX, SULT1A2, SYCP2, TMOD2, PRSS57, TRPA1, RBM47, NFE2, ITPRIPL2, CCR7, P2RX5, FOXA2, HEY1, SLAMF6, SYNM, FPR3, GPR146, SPSB3, ING4, RIPOR3, PRSS8, ULK1, OPN3, TCP11L2, DNAH3, REEP2, MTURN, YPEL1, MAFA, CXCL2, DMTN, A2ML1, RNASE1, NEU1, PDIA2, CRYBG1, PRR9, CD22, VWA1, PARP14, TNFAIP3, VENTX, EFEMP1, EPHB6, FAM47E, APLNR, ZNF703, SLC25A34, KHDRBS3, UBALD2, LRRTM1, ZNF362, FCGR2A, ACTC1, GDF1, LIMD2, PRR5-ARHGAP8, COXFA4L2, LRRN3, ACSBG1, PCDH9, APOL1, CD2, KRT15, PBXIP1, DEPP1, CSGALNACT1, PXDC1, ABTB2, HVCN1, AMIGO2, FHIP1A, ROBO3, NCF2, FAM47E-STBD1, UBA7, TIE1, CELF2, H2BC8, PDE4DIP, ANTXR1, CD44, RNF43, NUPR1, TREML2, COL6A2, WTIP, MGAT5B, CKMT1B, GFI1, GPR55, ACE, SULT4A1, FUT1, DYSF, TUBB1, RASGEF1B, KLHL6, CTNNA2, NR4A1, CLDN4, HSFX2, TNS4, THPO, UBE2L6, NFATC4, YPEL5, TMEM233, SLC44A1, HPX, CBX7, ANKRD55, TBC1D10C, ITGAM, EFHD1, CA8, S1PR3, AKAP12, AFF3, COQ8A, OAS3, ARHGAP42, CMKLR1, NDRG4, BCAM, INSR, PRAF2, WDR64, SPARC, AMER1, RIN3, NPFFR2, IFI6, FRAT1, CRB2, CSRP3, NEK5, PELI2, IGF1R, SCN9A, IL33R, CALCOCO1, PBX1, BIK, KCNE3, HECW2, MT2A, HECA, SCN5A, MET, STOX1, SIGLEC5, PTGIR, GNA15, IL6ST, MYO1F, EXT1, PROKR1, INPP1, SLC7A7, C5, YPEL3, TCN1, LRP4, ZNF385D, TAFA2, CD3D, CCNG2, GIPC3, ASB4, CDKN1C, DENND2D, BMX, PTPRN, CD82, DENND11, OR4F16, GNG11, EMP2, VASN, PHLDA1, ABTB1, TLE2, NNMT, KCNQ1, LMOD1, PAX6, PLCL1, RAPH1, PDCD4, SKIDA1, DSC1, FAM110B, RMI2, EML6, NMU, RAPGEF3, LMO2, KLHDC8A, PINK1, PIM1, FHDC1, PGM2L1, PROCR, SVOP, EML5, ACBD7, PRTG, LGALSL, FNDC11, BAAT

Column: jci-134-175619-s089.xlsx-DEG_WT_CHIR_v_WT_DMSO-gene_name
Genes (371): H4C15, CPZ, BBS12, AMER1, NNMT, MAS1L, ABTB2, ARMCX1, TBC1D10C, UBALD1, CMKLR1, PYCARD, SULT4A1, RIPOR3, CD3D, FHIP1A, UTF1, CLUL1, EML5, OXCT2, CXCL2, EIF4E3, P2RX5, NPFFR2, S1PR3, S1PR1, ADAMTS14, KDM6B, ADGRG5, IGF1, IL33R, CLDN4, OPN3, VWA1, OR51B2, GLRX, TRPV6, HVCN1, PTGDR2, ID1, SCG3, RHEBL1, PINX1, GPR55, CD82, IFI6, HSPA6, PARP15, CD44, MME, SOCS3, IL10, PDCD4, PDK4, PLCL1, SYCP2, MT2A, FAM110B, NATD1, LMOD1, ACBD7, LGALSL, CSGALNACT1, ID2, INHA, DSC1, CD22, RIN3, PRR9, CFP, ICA1L, APOL4, C5, PRTN3, DYSF, IL6ST, NEU1, B3GNT8, PLA2G2D, COL6A2, ULK1, CELF2, BACH2, NUPR1, PELI2, RAPH1, TUBB1, RAB6B, MAG, SMIM14, MTURN, KLHL6, DIRAS3, ZNF385D, DENND11, LRATD1, FIBCD1, ZSCAN18, TLE2, THPO, DHRS9, FAM47E-STBD1, HBP1, TCP11L2, GFI1, ACSBG1, CBLN3, BMF, ANTXR1, FOXA2, GNA15, PDIA2, SCN9A, BCAM, ATP9A, NTRK1, NPR2, NEK5, CLU, DENND2D, MAFA, TGFBI, SPARC, EPS8L3, TIE1, PODXL, UTRN, PGM2L1, NFATC4, OSGIN1, TNS4, ERAP2, AMIGO2, GAL3ST2, FAXC, DEPP1, PINK1, HPX, EML6, SLC16A5, TNFAIP3, RMI2, YPEL3, SP5, IGSF1, NMU, ARHGAP42, PRSS2, EFHD1, ZSWIM4, MET, PGR, COX6B2, HECW2, ARL4A, PAX6, RNASE1, NDRG4, TRPA1, PRR5-ARHGAP8, ADAM19, SLC7A7, NCF2, CRYBG1, FNDC4, COQ8A, DTX4, OAS3, VENTX, YPEL5, PXDC1, FOXO1, MGAT5B, PDE2A, HSFX2, PLA2G4B, TMEM233, OR4F16, CD69, MYO1F, EXT1, EFEMP1, CD226, AFF3, KCNE3, WDR64, CYP17A1, ITGAM, ABCA5, MAGI1, PTPRN, LIPG, INPP1, ASB4, HJV, KRT15, NFE2, GBP2, TSPAN12, RTN2, KLHDC8A, PRTG, PDE4DIP, TMEM86A, CA8, RAPGEF3, CCR7, TREML2, FAM47E, CT47A11, ING4, SAMD15, SEMA4D, DNAH3, LRP4, CAMK2B, FNDC5, KHDRBS3, PCDH9, GABBR2, CBX7, SCN5A, IQSEC3, KLF7, ZBTB38, DTNB, COXFA4L2, DMTN, PROCR, INSR, GNG11, KLHL24, TAFA2, FNDC11, PRKG2, BHLHA15, A2ML1, FBXO25, UBALD2, HYAL1, SLC25A34, CRB2, ZNF362, HNMT, ADAP1, FHDC1, UBA7, TCN1, AKAP12, PLVAP, PROKR1, APOL1, AKT3, PARP14, PCED1B, PANX2, H2BC8, ZNF703, RNF43, ARMC9, CTNNA2, USH1G, HECA, CFI, YPEL1, FRAT1, ITPRIPL2, LMO2, PBX1, SLAMF6, EMP2, STOX1, PRICKLE1, GDF1, ZNF737, REEP2, ZNF682, BIK, ROBO3, NR4A1, KCNQ1, RRAGD, EPHB6, DUSP8, PHLDA1, SULT1A2, COL15A1, ANKRD55, SLC44A1, PLXNA2, ACE, GABRE, KRT10, MAJIN, IL10RA, BTBD8, GPR146, FOLR1, CYP26A1, PRSS57, SPRY1, ART5, NT5DC4, GYG2, SPSB3, SOCS1, PECAM1, BMX, GDF2, AHRR, H2BC7, SYNM, FUT1, CHN1, FPR3, SVOP, BCAS3, QRICH2, LRRTM1, FILIP1, C1orf226, ACSM1, GSDMD, PRSS8, CCNG2, PIM1, VASN, CALCOCO1, SLC52A3, CKMT1B, SAMD5, TXNDC2, UBE2L6, BAAT, PLAU, PBXIP1, RBM47, MYOM1, PLAAT3, RASGEF1B, PRF1, LRRN3, NYNRIN, P2RX1, SOBP, CDKN1C, IGF1R, GABRQ, SACK1F, RYR1, TMOD2, LIMD2, CSRP3, ACTC1, NCOR2, LDHD, B3GAT1, APLNR, GIPC3, DHX58, SESTD1, PTGIR, ABTB1, WTIP, CRIP2, FCGR2A, HEY1, CD2, MLXIPL, SKIDA1, PRAF2

Column: jci-134-175619-s089.xlsx-DEG_SRSF2_CHIR_v_SRSF2_DMSO-ensembl_gene_id
Genes (389): BACH2, ATP8B1, PRCD, SAMD5, BFSP1, IFT74, DACH1, IGF1, P2RX1, MUC19, GEM, KMO, IRAG1, APOL6, ZNF703, CLSTN2, CD93, FAM50B, MYO1F, ATP8B4, PDE2A, CASTOR1, PRTN3, SULT1A2, RASGRP2, ITGAM, LAMC1, PLAAT3, CENPS-CORT, TRPC3, NOTCH3, NFE2, NATD1, KLHL24, KCNK7, FHAD1, ETFBKMT, CECR2, SPIB, DMTN, CIITA, HLA-C, ABTB1, OXCT2, FNDC11, CT47A1, ZBTB38, KLF2, CFB, ADRA1D, FNDC5, IGSF1, GPR146, PDK2, SPRY1, FILIP1L, GCNT1, PLA2G4B, ENG, SP5, DEGS2, SGSH, IGF1R, MYLK, AKAP12, TMEM240, MMP17, VWA1, KCNQ1, FAM9B, EPSTI1, APOC2, BMAL1, ANKRD20A1, COL9A2, DYSF, TSPAN18, NECTIN1, EPHA2, PDE5A, IQSEC3, ASB4, NYNRIN, SYNM, TGFBI, HSPA6, C16orf86, AXIN2, ANKRD55, IL10, PDCD4, AMIGO2, CLEC4M, NES, C1QTNF3, FBN1, RAB40B, PNPO, CLDN4, CRYBG1, TXNDC2, MAP1B, WDR64, CYP26A1, PLEKHG6, PLEK, CFP, ZNF362, YPEL1, ID2, MYCL, ACE, WFIKKN1, NXF2, GABRQ, ABCB1, KBTBD3, FES, IRF1, CDKN1C, HJV, HEY1, DHRS9, PROKR1, TBC1D16, TMEM86A, BAAT, APOL1, STARD13, ATXN1, ZNF491, GDF2, H2BC6, MYBPHL, CSF3R, DOP1B, CLU, FNDC4, DTNB, MAML3, ADAMTS14, RHEBL1, EXT1, SMIM14, FN1, NCF2, NDRG1, LINGO3, TMEM42, SOD3, CD69, ARMC3, ADORA2A, IL6, CFI, ZNF682, LIMD2, SPSB3, GABRE, NYAP1, DRP2, CREBRF, HBP1, PLEKHM3, FEV, RBM47, KRT15, CD52, CORO6, LRATD1, GBP4, PTPRJ, HECW2, ABLIM1, CD80, ADCY1, CD22, BIVM-ERCC5, PRF1, FCGR2A, LRRC75A, UBALD2, ARL4A, RIPOR3, FERMT2, APLNR, CCNG2, CD2, TBC1D10C, DRC7, WDR45, ZNF461, CD44, RALGPS1, CALCOCO1, DEPP1, CLCN1, DHX58, PIM1, BIK, DSC3, ZNF547, DNAH3, ACSBG1, PRODH, MAG, GFI1, ULK1, CHST2, TNS4, ERBB3, KRT10, SELENOP, DPF3, PRSS57, S1PR1, KLK1, PCMTD1, PRSS8, H2AC15, GDF1, RIMS3, SYNPO2L, BMF, PDK4, ZNF287, TP53I11, ZNF365, NTRK1, EPHB6, SYNE2, PDE4C, MME, SEMA6C, PCK1, MST1R, PALD1, CA8, PINK1, C1orf226, ARMCX1, GPNMB, TRPV6, ACSM1, MT2A, CPZ, RMI2, WFS1, C10orf105, COQ8A, NEURL1, TRIM22, SPATA31A6, MAS1L, ARL4C, REEP2, PLA2G6, CCR7, ADGRF3, LMO2, ZSWIM4, AGBL2, MYC, TMEM139, RNF43, PGR, RAPGEF3, PRAF2, FBXO25, SH2B2, BCAS3, LEF1, SESTD1, MTURN, USH1G, NEU1, CD74, TCAF2, FAM47E, PTGDR2, CXADR, PXDC1, SERPING1, MROH8, IL10RA, MET, TNFAIP3, TRPA1, MPP7, COX6B2, NFATC4, ODAD1, TIMP3, PRR9, PBXIP1, IL18RAP, PRSS23, LMOD1, COL5A2, BMX, GABARAPL1, FILIP1, APOLD1, OPN3, SCN9A, APOL4, SPTAN1, PELI2, PAX6, FRAT1, TSPAN9, MAGEA2B, SLAMF6, SHANK1, UBALD1, NAV1, TMEM37, SH3TC2, PYCARD, GPD1, CDH23, CACNB2, SLC7A7, ZBTB20, PROCR, RYR1, GIPC3, CSRP3, MAGI1, GPR61, RAPH1, ACBD7, PMAIP1, UBE2L6, PPFIA4, TMPRSS15, OAS3, MAFF, RNASE1, PECAM1, OR52D1, SLC45A2, PLXNB3, ACP6, RTN2, AMER1, H2BC8, FAM86B2, WNK2, PDLIM2, TRANK1, PLXNA2, LRRTM1, CACNA2D4, FAM181B, SULT2A1, CCBE1, MDGA1, YPEL3, EPX, PANX2, SGK1, MAGEA11, ELF3, RASGRP3, COL5A1, THSD1, TRIM67, PDGFB, SCG3, FUT1, ID1, CFAP95, RASGEF1B, COL15A1, NANOS1, BTBD8, TRPC1, GYG2, UBA7, NEK5, CSGALNACT1, SLC18A2, PIERCE2, PLAU, ARHGAP42, DLGAP3, SOCS3, BBS12

Column: jci-134-175619-s089.xlsx-DEG_SRSF2_CHIR_v_SRSF2_DMSO-gene_name
Genes (391): PYCARD, LRATD1, CDKN1C, PMAIP1, SAMD5, SH3TC2, C16orf86, DTNB, COL15A1, FAM9B, PLXNA2, PRSS23, CFP, KLF2, CHST2, C1QTNF3, CSRP3, CALCOCO1, PLAAT3, HBP1, KRT15, TBC1D16, ADCY1, SYNM, TRPV6, SULT2A1, H2BC8, APLNR, TRPC3, PAX6, FHAD1, NFATC4, YPEL3, TMPRSS15, SELENOP, NAV1, PROCR, ANKRD55, ELF3, MAGI1, BMX, COQ8A, AGBL2, RYR1, APOC2, IL10, RAPH1, ENG, MYO1F, S1PR1, EXT1, IGF1, ZNF703, NTRK1, TRPC1, FAM86B2, NXF2, PCK1, ZNF461, HEY1, REEP2, RMI2, FCGR2C, ADRA1D, ARL4C, CA8, KCNK7, GABRQ, APOL1, BAAT, CLU, SESTD1, TMEM139, APOLD1, SEMA6C, PXDC1, PRSS8, LRRC75A, CD80, TP53I11, TRIM67, ADGRF3, FNDC5, KLK1, EPHB6, MAFF, LMO2, CACNA2D4, IFT74, PRTN3, CORO6, RASGEF1B, CD93, ZNF362, SYNPO2L, RIMS3, FERMT2, SHANK1, RAPGEF3, AMER1, BTBD8, SMIM14, HJV, CPZ, IL18RAP, LMOD1, ARHGAP42, RALGPS1, MDGA1, CASTOR1, ZNF491, KMO, DEGS2, APOL4, SPSB3, CACNB2, ZNF365, PDE2A, MUC19, MME, PDGFB, TIMP3, AMIGO2, CENPS-CORT, DSC3, ACP6, COL5A1, DLGAP3, DACH1, IRF1, UBE2L6, ACBD7, DRC7, KCNQ1, GIPC3, HECW2, NFE2, NEU1, CD22, IGSF1, ADAMTS14, CXADR, BBS12, PLAU, SLC45A2, KBTBD3, SLAMF6, MAS1L, BFSP1, WDR64, FEV, NOTCH3, ACE, CD2, NES, FN1, FCGR2A, WFIKKN1, SGK1, FILIP1L, SULT1A2, COX6B2, PPFIA4, LAMC1, TSPAN18, CCNG2, CD74, FES, SLC18A2, ZNF287, IL10RA, MMP17, CD52, H2BC6, HSPA6, STARD13, CT47A1, ARMCX1, CLDN4, PDCD4, IGF1R, NEURL1, IL6, PIM1, MAGEA2B, PROKR1, PDE4C, RASGRP2, PTPRJ, COL9A2, AKAP12, UBALD2, SPATA31A6, LEF1, TMEM37, C1orf226, MET, NCF2, SYNE2, DNAH3, FAM50B, RBM47, ABLIM1, FAM47E, SCG3, MAML3, SLC7A7, FNDC4, TNFAIP3, NDRG1, TMEM240, DRP2, DHX58, PDK2, DOP1B, TMEM42, PINK1, AXIN2, MPP7, CRYBG1, CSF3R, DEPP1, TRPA1, CD44, GPD1, PDLIM2, ITGAM, MYBPHL, SOCS3, NECTIN1, MYC, IQSEC3, THSD1, MTURN, FNDC11, UBALD1, CECR2, ARMC3, RASGRP3, GDF1, PLXNB3, CFAP95, ATP8B1, FBXO25, MAGEA11, OPN3, KRT10, ACSBG1, TNS4, MAP1B, CFI, DMTN, DPF3, GBP4, SOD3, MYLK, GCNT1, LRRTM1, BMF, ULK1, GABARAPL1, ACSM1, IRAG1, RHEBL1, ID2, NCOR2, EPHA2, UBA7, ZNF547, GPR146, PRR9, SERPING1, LIMD2, ZSWIM4, ASB4, CYP26A1, TBC1D10C, PRSS57, PRCD, ZNF682, TSPAN9, MYCL, VWA1, NEK5, ATXN1, SPRY1, PNPO, CLCN1, MST1R, FUT1, EPX, GDF2, GEM, P2RX1, BIK, MT2A, SH2B2, APOL6, USH1G, YPEL1, NANOS1, CREBRF, TGFBI, RAB40B, TRIM22, PDE5A, ETFBKMT, TXNDC2, HLA-C, PECAM1, PLEK, OAS3, PRAF2, PLA2G6, CCBE1, RTN2, CLEC4M, WFS1, RNASE1, PRODH, COL5A2, WDR45, LINGO3, CLSTN2, RIPOR3, PLEKHM3, ODAD1, EPSTI1, PANX2, FAM181B, CCR7, ZBTB38, TMEM86A, BACH2, PBXIP1, RNF43, CFB, CSGALNACT1, ABCB1, GPR61, BMAL1, SCN9A, GPNMB, NATD1, PLA2G4B, C10orf105, PIERCE2, CDH23, OR52D1, ABTB1, SGSH, FILIP1, PELI2, PALD1, WNK2, ANKRD20A1, CD69, OXCT2, KLHL24, GABRE, NYAP1, MAG, NYNRIN, BIVM-ERCC5, MROH8, ID1, H2AC15, GYG2, DYSF, ZBTB20, BCAS3, DHRS9, PCMTD1, CIITA, FRAT1, ATP8B4, SPTAN1, SP5, PGR, ERBB3, PLEKHG6, ARL4A, SPIB, PTGDR2, PRF1, GFI1, ADORA2A, TRANK1, TCAF2, PDK4, FBN1

Column: jci-134-175619-s089.xlsx-DEG_SF3B1_CHIR_v_SF3B1_DMSO-ensembl_gene_id
Genes (646): TRPA1, DPYSL2, H4C11, ADRA1D, NCR1, ASB4, SPAG8, TTLL7, RBM47, BMF, FBXL20, CD2, ROBO1, CPXM1, CCDC68, FSIP2, PRAF2, TUBB8, CFAP69, BAAT, SPDYC, H4C4, RFX3, RGPD4, ZBTB20, ING4, ADGRG5, NDRG1, PTGDR2, CBLN3, COLGALT2, IL6, ARL11, H3C2, KIT, SRRM3, SPNS2, PRSS57, CLDN23, GPR183, UBE2L6, NAV1, FOSL2, ABR, ACP6, ACBD7, CRACR2B, ZNF395, FAM181B, H4C9, SLC27A3, TMEM240, LOXL4, DYSF, CLDN5, TP53INP1, PDCD4, TRANK1, PARP14, BIRC3, DHX58, GABRQ, SNAI2, CENPU, SLC25A34, PPP1R14C, TRIM67, CASS4, CASP1, LRRC51, ICA1L, COQ8A, MYH7B, SPATA6, EIF4E3, CALCRL, STK31, CFI, BMX, BEX5, PARP11, H4C15, TMOD2, EPHB6, FRAT1, TAPBPL, PDLIM2, IER3, HBP1, KCNQ1, S100A8, STC1, CCDC70, GFI1, FUT1, ARHGEF17, MYOM1, RAB6B, KLHL24, EFL1, RGMA, C10orf71, PXDC1, ABTB1, IQSEC3, CSGALNACT1, MARCHF2, ANGPTL4, SULT1A2, ADGRA2, RSPH4A, MAFA, DNAJA4, SKAP1, EPPK1, IL33R, CSRP3, RHEBL1, CARD16, BTBD8, H3C14, LRRN3, NATD1, IGSF1, CRIP2, ACBD4, CORO7-PAM16, MMP11, ADGRB2, PBX1, ATG13, ALOX12, H2BC17, HSH2D, OAS3, TSPAN8, IRS2, SUSD3, FBN3, DSP, RNASE1, SHFL, PFKFB1, NOTCH3, CD82, ACE, NYNRIN, CD84, WNK4, RNF43, STOX1, SYT6, WNT9A, LDLRAD2, GLIS1, BIK, PLAAT3, APOL3, NARF, PALM, TRPV6, DKKL1, HECW2, H2BC11, SYTL1, FNDC4, SMIM38, TAFA2, FOLR1, BHLHA15, CLEC4M, H2BC8, BARX1, EFHD1, SIGLEC10, WDTC1, NRP1, OR51I1, HHEX, OPN3, EML5, GLRX, SYT7, PPP1R27, LMOD1, CYP26A1, CBX7, FNDC10, HNF4A, OR51I2, B3GAT1, RMI2, CFAP43, GPC1, ERBB2, ULK1, HEPACAM2, VWA1, OR2B6, COL15A1, TIE1, SLC40A1, DHDH, ZNF362, EFCAB13, ANKH, MAS1L, TPPP3, GABRE, TIMP3, STARD5, RARB, IMPA2, MTURN, CTDSPL, PBXIP1, LTBP1, PRRT2, CSF1, FAM47E, PIM1, SLC22A15, H2BC18, RAPGEF3, ODAD1, ID1, H4C14, PLEKHM3, H2AC7, ART5, TDRKH, CFHR3, SPTAN1, YPEL1, NEU1, C1orf167, MISP3, DTX3L, GAL3ST2, DENND2D, STON1, OXCT2, PARP9, UBALD2, SMIM29, MACROH2A2, GKAP1, H2BC21, SESTD1, GPD1, WDR45, AKR1C1, CFAP221, OTUD1, SLC45A2, TTYH3, STING1, ZNF385D, KRT10, NNMT, MAGIX, APOL1, GYG2, UNC5B, PCED1B, RASGEF1B, ATOSA, H2AC11, SMIM14, PRG2, DEPP1, XNDC1N, DMBX1, MT2A, CR1L, B3GNT8, TMEM86A, SFRP5, POU6F2, ZNF189, NSMF, KLF2, H2AC16, HECA, FOXN3, NFATC4, CARD11, GPR162, MINDY4, PNPLA8, PLXNA2, TMPRSS4, DMTN, ETV7, PCK1, CTHRC1, WDR64, CSPG4, TMEM200B, IL2RB, SOCS3, CRYZ, SLC5A11, KCNE3, CAB39L, NEMP2, SLC6A9, FBXO32, PLIN5, DUSP21, BMAL2, SYNM, ABCB11, H2BC26, CSF3R, PPY, DENND11, CXADR, CTRL, ZAP70, USH1G, COL26A1, BCL6, CDKN1C, GOLGA7B, PTK7, KBTBD3, ABCA5, TSPAN18, RAB26, SOX5, IL26, PLAU, SELENOP, FAXDC2, BAIAP3, USP18, PIGZ, FAM153A, C1orf226, FBXO25, ADCY1, SLC60A1, KISS1R, ZNF287, ARHGAP30, PANX2, PRUNE2, ARMC3, HDC, ZSWIM4, CATSPER1, MFGE8, SEMA4F, PINK1, CD44, LRRC70, ENTPD8, TUBB1, CMTM7, TNFAIP3, BMAL1, YPEL3, IL10, DRC12, ITPRIPL2, AZU1, LIMD2, OSGIN1, PROK1, FAH, CCNG2, BSPRY, EPX, KRT73, TEF, MYCL, H2AC13, WNK2, ADCYAP1, CDNF, MAP3K21, LRRTM1, H3C10, MPZL3, BBC3, VENTX, ACSS1, LMO2, ALPK3, PLAAT4, CREB3L4, LGALS3BP, DYRK1B, BTN1A1, NFE2, KBTBD13, PDK4, CDKN1A, MUC1, PAX6, FCGRT, ARL4A, GDPD3, BCAM, KIF3C, HYKK, TLE4, PTHLH, S1PR3, PECAM1, CALCOCO1, TDRD5, RLN3, AGO4, PGR, VSTM4, UBA7, APOD, CD69, CKMT1B, S1PR5, FAM81B, SLC6A19, LGR5, CYP1A1, CKMT1A, BCAS3, GNAZ, TOX, FOXO1, SLAMF6, EFCAB7, PDE4C, GAL3ST4, LINGO3, SAMD5, PPP1R13B, GIPC3, SACK1A, SLC18A2, GPR146, CORO6, ADAMTS9, KLHDC7B, TCP11L2, CYLD, KLF7, PROCR, RND1, ADAM19, PALD1, CT47A10, PTGIR, JMY, RXRB, SERPING1, TGFBI, TMEM54, TP73, RHPN1, GRIN3B, ATP8B1, SLC29A4, WASF3, ADCY6, HAGH, S100A16, HELZ2, RTN2, KCNMB4, PRSS8, CD80, AKAP12, MATN1, ZBTB38, ZNF396, CITED4, ZFHX3, MEX3B, ACAP1, APOL4, ARMC2, ULBP2, EN1, DPF3, GPX8, IFIT1, RTN4R, DLK1, CREBRF, PRKCH, MAP3K15, TMEM37, CCDC28A, XAGE2, SLC25A48, PCDH1, IFT74, COL9A3, ANKRD55, SPDYE3, CYP17A1, CTNNA2, EREG, MNX1, AQP1, H4C5, MPP2, APLNR, PLCL1, HSPA6, ZNF606, DERL3, CA8, HJV, WDR97, PTGS1, BCL2L2-PABPN1, FES, TBX10, SCG3, RALGPS2, PYCARD, B3GALT4, DOP1B, UTS2, SH3TC2, MYO1F, NMU, PRR9, ARL4C, ACSBG1, CXCL8, GBP4, AMER1, CD93, TBC1D16, CASKIN1, SCRT1, PCMTD1, RAB40B, IER5L, IFI6, PNMT, RCAN3, TCN1, H2BC7, CDC25C, NOS1AP, RASGRP2, FNDC5, PLCB1, ZBTB16, NR4A1, TPM2, LAMC1, ACKR2, ADAMTS14, UBALD1, NEXN, CDH23, C21orf58, SPSB3, KHDRBS3, INSR, H2AC6, ANKRD63, KLK1, TSC22D3, ACVRL1, PIERCE2, LRATD1, SULT2B1, MPP7, SLC4A1, SULT2A1, GRB7, KLC4, TRIM47, SH2D1A, S1PR1, ZER1, SPINT1, ASB9, RB1CC1, TGFB2, ZDHHC2, COL9A1, EPSTI1, BRD3, IL17RC, MAJIN, SLC46A3, FAM229A, CHDH, SCN8A, IL10RA, ITIH5, ETFBKMT, P2RX5, OR52D1, DDI2, BLVRA, KRT15, NES, DIRAS3, RNF182, SLC7A7, PRF1, FOXO3B, CRYBG1, ACVR1C, PTPRU, MLXIPL, ZNF703, MYH11, ADGRA3, ACSM1, CLSTN2, ETV1, SLC30A10, H2BC4, YPEL5, PRR36, COL1A2, AFP, BEGAIN, VASN, SPRY1, FAT1, BACH2, CGREF1, GABBR2, PRTN3, DNAJC22, CCR7, CA12, LGR6, CFP, PRG3, PROKR1, ARHGAP42, MAML3, NLGN1, IL17RD

Column: jci-134-175619-s089.xlsx-DEG_SF3B1_CHIR_v_SF3B1_DMSO-gene_name
Genes (649): DYSF, ARMC2, RAB26, MPP7, XAGE2, CALCRL, AMER1, IRS2, CSGALNACT1, DDI2, PNMT, ADAMTS9, KCNE3, RASGEF1B, PTHLH, MTURN, CHDH, ZNF396, SPDYC, YPEL5, ADGRG5, VWA1, S1PR3, EN1, DENND11, OR52D1, SPRY1, HDC, LGR6, UBE2L6, ERBB2, ZNF189, TRANK1, ETFBKMT, WDR97, HEPACAM2, ACSS1, CDH23, MAP3K15, IFT74, RNF182, SLC6A19, SKAP1, KISS1R, CA8, KRT10, ADAMTS14, CATSPER1, SYNM, BHLHA15, CYLD, CTHRC1, SACK1A, ALPK3, FNDC4, PROK1, PLIN5, CFI, IFIT1, ASB9, H4C11, MARCHF2, H4C14, RAB40B, COL26A1, SLC22A15, BCL6, H2BC17, DIRAS3, RHEBL1, FNDC10, ADCYAP1, PRR9, TRIM67, PLAAT3, LAMC1, FBN3, RFX3, TP73, BIRC3, GPX8, PRF1, PIERCE2, BMAL1, TBX10, CCR7, TMEM200B, RTN4R, CBX7, GBP4, CREB3L4, CGREF1, CFAP69, CFHR3, CMTM7, LRATD1, LRTOMT, KLK1, INSR, MYH11, IL10RA, SLC27A3, H2BC21, FES, IQSEC3, ING4, MYO18A, TUBB8, GIPC3, LIMD2, FOLR1, NEMP2, S100A8, TPPP3, FUT1, SLC25A34, RLN3, STON1, NMU, CD80, ITPRIPL2, GPD1, OSGIN1, SESTD1, POU6F2, KLC4, FOSL2, FAXDC2, S100A16, ZNF703, TEF, CRIP2, CFP, DPYSL2, AFP, CLSTN2, ZNF385D, COL9A1, MLXIPL, PRSS57, ARL4C, BCL2L2-PABPN1, USH1G, ENTPD8, GPR146, ETV7, NFE2, PRAF2, SLAMF6, UNC5B, MAML3, BAIAP3, NATD1, NARF, MPP2, RARB, TCP11L2, RSPH4A, PANX2, IL2RB, ANGPTL4, ACSM1, PTGS1, PBX1, ADAM19, SYT6, BTN1A1, AKR1C1, MYO1F, RTN2, MYH7B, TMOD2, ABCA5, PRUNE2, H2BC8, OXCT2, PGR, ZNF362, UBALD1, LRRTM1, SPDYE3, ACP6, VSTM4, ARL11, SNAI2, PPY, RNASE1, DRC12, SMIM14, SPTAN1, PIGZ, OAS3, HECA, SLC18A2, BMX, NYNRIN, YPEL1, TPM2, TMEM54, GAL3ST2, HELZ2, ZDHHC2, ABR, IL10, CCDC70, CLDN5, IL33R, SULT2B1, H2BC11, CSRP3, H2AC7, ATOSA, NR4A1, H3C14, PROCR, SELENOP, PTPRU, IL6, NDRG1, TRPA1, SLC30A10, PRRT2, ANKH, H2AC6, DSP, SLC4A1, HYKK, SPNS2, GABBR2, PLAU, CPXM1, GRB7, H2AC11, BBC3, BMAL2, SLC40A1, FAH, IL17RC, MT2A, PCED1B, H2AC16, ANKRD55, KBTBD3, PBXIP1, B3GAT1, ODAD1, ALOX12, PDE4C, FBXO32, FCGRT, GFI1, H2AC13, CORO7-PAM16, NFATC4, AQP1, PCDH1, CLEC4M, TP53INP1, CD84, EFCAB13, RAPGEF3, SPSB3, BEX5, H2BC18, CARD11, PPP1R14C, FCGR2C, CTNNA2, PARP14, ULK1, LINGO3, PRTN3, RBM47, NRP1, RB1CC1, KLF7, B3GALT4, ITIH5, B3GNT8, ZNF287, PROKR1, CDC25C, FAM229A, FAM81B, CITED4, HJV, MAFA, CD44, PYCARD, CTRL, FBXL20, TCN1, SLC7A7, GAL3ST4, GLRX, TAPBPL, ACVRL1, KLF2, ADGRA2, CD69, CFAP221, TLE4, TMEM37, CRYBG1, ARHGAP42, TDRKH, KIF3C, PLXNA2, EIF4E3, ACVR1C, PXDC1, SFRP5, CENPU, TGFBI, PRR36, PECAM1, RGPD4, STC1, H3C2, IER3, AZU1, ARL4A, DTX3L, TTLL7, MEX3B, CCDC68, STARD5, PDK4, SUSD3, SPINT1, RNF43, BEGAIN, ZBTB20, CKMT1A, WNK2, EREG, MMP11, H4C15, MNX1, STING1, CASKIN1, NES, DPF3, TGFB2, LMO2, TMPRSS4, DNAJA4, C10orf71, ATP8B1, ADGRA3, HHEX, GPR183, CAB39L, FAT1, VASN, YPEL3, GPR162, ARMC3, HSPA6, RALGPS2, OTUD1, PLAAT4, SULT2A1, IFI6, H2BC26, SOX5, DENND2D, TBC1D16, NCOR2, FOXN3, ADCY6, PLEKHM3, BCAS3, HERC3, SH3TC2, WNT9A, ACAP1, PAX6, CORO6, EFHD1, SCG3, CXCL8, MUC1, LGALS3BP, RXRB, FAM153A, KCNMB4, RCAN3, PALM, IL17RD, SLC60A1, FNDC5, BTBD8, H4C9, EFL1, MATN1, MPZL3, GYG2, NCR1, H2BC7, SPAG8, PIM1, CYP26A1, DEPP1, SMIM38, HNF4A, BIK, NAV1, H2BC4, CDNF, SPATA6, CASS4, ACBD7, PARP9, CCNG2, WDR64, PCK1, KLHL24, APOD, TSC22D3, GPC1, ETV1, SHFL, TDRD5, SLC6A9, ZNF395, MYCL, PLCB1, GLIS1, ZBTB16, CYP17A1, PTGDR2, OR51I2, H4C4, APOL3, CSPG4, TMEM240, TNFAIP3, UTS2, PARP11, SLC25A48, CSF3R, DMBX1, CBLN3, RHPN1, C1orf167, C1orf226, ADRA1D, EPSTI1, ZSWIM4, SAMD5, FRAT1, AKAP12, SYTL1, CTDSPL, ABTB1, COL1A2, KRT73, COL9A3, LRRN3, BCAM, MACROH2A2, GDPD3, LDLRAD2, SLC29A4, SULT1A2, KIT, TRIM47, MAS1L, SERPING1, ACKR2, FOXO3B, CDKN1A, EFCAB7, ROBO1, PNPLA8, ID1, MISP3, CFAP43, ADGRB2, TIMP3, BAAT, NLGN1, SH2D1A, DNAJC22, PTK7, JMY, KBTBD13, KCNQ1, BSPRY, IGSF1, NOTCH3, TAFA2, PPP1R27, VENTX, TMEM86A, GKAP1, SLC45A2, CD82, LRRC70, AGO4, P2RX5, KHDRBS3, COLGALT2, BRD3, ABCB11, RASGRP2, PDLIM2, TRPV6, GRIN3B, H3C10, ZFHX3, FOXO1, ULBP2, GABRE, MAGIX, FAM47E, ANKRD63, H4C5, BACH2, CRYZ, CALCOCO1, TIE1, ASB4, STK31, CASP1, BARX1, PTGIR, HECW2, PINK1, ADCY1, NOS1AP, CLDN23, IL26, NSMF, RAB6B, DYRK1B, DOP1B, IMPA2, MINDY4, APLNR, CARD16, SRRM3, ARHGAP30, NNMT, PPP1R13B, MFGE8, APOL1, DUSP21, MAP3K21, DKKL1, EML5, WDR45, CXADR, HSH2D, STOX1, S1PR5, ACE, NEXN, CCDC28A, CR1L, EPX, CKMT1B, FSIP2, TOX, MAJIN, UBALD2, CSF1, PRG3, C21orf58, UBA7, PCMTD1, OPN3, SLC5A11, IER5L, DMTN, CDKN1C, RGMA, SMIM29, COQ8A, GNAZ, DLK1, MYOM1, PDCD4, WDTC1, NEU1, PRSS8, ZAP70, HAGH, BLVRA, CT47A10, CYP1A1, PLCL1, WNK4, CREBRF, SIGLEC10, WASF3, EPPK1, LGR5, ZER1, FAM181B, ICA1L, SYT7, COL15A1, DHX58, KRT15, ZNF606, LOXL4, TTYH3, LMOD1, ATG13, ACBD4, APOL4, FBXO25, PFKFB1, OR2B6, OR51I1, USP18, SEMA4F, ZBTB38, CD2, PRKCH, TUBB1, ARHGEF17, RMI2, CRACR2B, RND1, SCN8A, ACSBG1, CD93, GOLGA7B, PRG2, ART5, DHDH, TSPAN18, SCRT1, GABRQ, PALD1, DERL3, LTBP1, TSPAN8, SLC46A3, CA12, SOCS3, BMF, EPHB6, KLHDC7B, HBP1, S1PR1

Column: jci-134-175619-s090.xlsx-PA-A3SS-geneSymbol
Genes (54): DNAAF3, APTX, CYP3A5, CCDC24, GBGT1, TCEA1, SUPT20H, ERCC8, MRPL9, CASP8, PTTG1, WDR90, ZNF140, SLC29A1, ACBD5, ZNF346, NHLRC4, ARFGAP2, PLXNB1, NDUFA3, TSPAN17, ADAMTSL5, ST3GAL5, STK36, TCTN1, SMIM19, CA14, CCDC82, TM7SF2, SLC25A37, KIAA1328, FLT3LG, AARS1, QARS1, OPTN, CATSPER2, TBCEL, SLC35A5, SCAF8, ZNF653, JMJD6, NPHP4, FBRSL1, ZNF619, NPEPPS, SPG7, SPAG7, NPRL2, TRIM16, PFDN5, STRA6, SIGLEC6, DENND5A, C21orf58

Column: jci-134-175619-s090.xlsx-PA-A5SS-geneSymbol
Genes (39): SPEG, SLC25A37, NFIB, PARD3, ACSF2, KCTD9, NBPF3, TMBIM4, MISFA, NPRL2, RBMS2, HECTD4, ZNF761, DENND5A, SPACA6, STAT2, STING1, GSS, CPEB2, POLG2, ASIC1, CLCC1, ANKRD49, PFDN5, PAX6, ZC3H11A, HM13, NAT9, TYROBP, UBE2V1, TEAD4, PTPRU, RCC1, ACBD4, CEP104, LRRC75B, CA14, MECR, VEZT

Column: jci-134-175619-s090.xlsx-PA-MXE-geneSymbol
Genes (30): TSC1, UNKL, AGAP1, PHF3, TXNDC11, BCAS1, DDX10, EPB41L1, RHCE, GRAMD1A, UBXN2B, SPATS2, POMT1, HSD11B1L, ZNF133, PGAP2, TBC1D5, PMS2, CLDN15, ACADM, PHF11, ICE2, CFAP44, STON2, RNF111, SYNCRIP, YAF2, FBXL20, MICAL2, PPOX

Column: jci-134-175619-s090.xlsx-PA-RI-geneSymbol
Genes (36): SHFL, PPIG, WDR45, PINK1, PLK3, PHLDB1, BRF1, MST1, IRAG2, GOLGA8B, FAAH, DGKA, SLC37A4, ARL16, LAS1L, RREB1, RAB26, DISP1, PSME2, GMPPA, SPSB3, CLCN2, C1QTNF9B, IQCK, ZNF181, HEY1, UBE2V1, DENND6B, MTMR2, SEC13, NUP62, TTC14, SLC38A7, PML, AMT, RFNG

Column: jci-134-175619-s090.xlsx-PA-SE-Unnamed_2
Genes (339): ZNF782, PKIB, SPART, B4GALNT1, POGZ, VPS13B, HYCC2, POLL, MANBA, TP73, POLB, ACSF2, SPDL1, PDCD10, STARD3NL, POLR2J3, HSD11B1L, SEMA4C, QTGAL, ZNF195, DEDD, METTL8, TMEM116, SERAC1, SIRT2, SWI5, SLC26A6, MICU1, ERGIC1, HFM1, RBX1, ADA, AGTPBP1, KLHL13, UBE2V1, PPID, ERCC6, ATP9B, FAM114A2, POLK, DEPDC5, PTK2, KAZALD1, ADAMTSL4, ARL15, DMTF1, ACVR1, DECR1, DAPK2, PIGG, SMYD3, ZNF546, NUCKS1, MOGS, CLN5, LYRM1, ZNF133, ANKS3, RHOH, PPFIBP1, AGTRAP, NUP54, TMEM126A, RDM1, DNAH8, SP8, FAM228B, SLC22A4, SRCAP, PTCH1, EBAG9, MROH8, LSM14B, CTNND1, CAPN12, ATG13, IL15RA, LYPLA1, SLC25A19, DNHD1, STAT2, ACAD9, PYCR2, FYB1, AMMECR1L, TSNARE1, ESRRB, SLC38A10, MRPL55, CCDC138, WDPCP, TNK2, CDC25C, ABCB8, C2orf92, FAM47E, PMF1-BGLAP, ZC3H11A, MTIF3, ACBD4, EOGT, MROH6, RGS20, DENND6B, EPB41, TRMT2B, SH3GL3, MDK, CREM, CPSF7, RNF181, ZNF678, NTAQ1, ZNF107, MECR, SNX25, CYLD, CCT7, TEX15, MORN3, NDUFA3, NDUFC1, ELOVL5, IST1, TPM3, SUGP2, CES3, INTS11, CTBS, ADSL, CDPF1, PRRG1, CEP83, ACADM, ZNF320, CRTC1, USP37, SEPTIN2, LMO2, GGA1, PRMT2, MBD5, NR2C1, DET1, PIP4K2C, PLAC1, GSTM3, OBSCN, GON4L, DENND5A, PROCA1, TMCC1, TMEM87B, SRRM1, MOCOS, SLC25A35, ZNF44, MTRR, CCDC82, TBCEL, MACC1, CCDC125, MICAL2, RPS6KC1, ZDHHC20, TECR, GLB1, ZNF417, CLCC1, METTL3, PSME3IP1, MFSD2B, ZNF16, FAR2, GTF3C3, RAD50, DDB2, ALG13, C1orf159, RSRC2, PBXIP1, CUL9, CKAP5, PGAP2, QRICH2, CEP57L1, ZZZ3, GALNT6, TMEM161B, D2HGDH, PALB2, CCT6B, NHLRC3, SERPINB6, GGT1, CSAD, PHC1, PPOX, PSPH, GALT, LYRM7, TFPI, MST1R, CPEB1, NPHP4, ARL4A, EPB41L5, HDHD5, PACRGL, CIT, WDR90, PLXNB1, MTCL1, WASHC3, TPST2, PIF1, WDR20, SIGLEC6, TMEM129, ADGRV1, PYROXD2, MCM9, MTMR2, IL4R, BPGM, BUD23, PABIR3, TUBD1, SEC31B, WDR27, EFHC1, REXO2, SLC9A8, PRELID3A, MISO1, TULP4, ZNF695, RANBP3, MXD3, CERS4, NAV1, ZNF346, NUDT13, PRR14, ACAD8, CDKL3, CD47, RUSC1, UMAD1, SLC12A9, ASIC4, STAT5A, PIGN, SPATS2, CNOT2, KATNIP, ADPGK, SNX13, PRPSAP2, MPHOSPH9, ARHGEF25, MMP24OS, IGSF1, G3BP2, WDR45B, NAA80, DCUN1D2, KIF9, MVD, BACH2, CSF1, EXO5, SAE1, IMMP1L, ANK3, SMARCA4, POLR1B, RNF182, BRSK1, HDAC10, STK38L, DEPDC4, COP1, UBE2D2, UQCC1, SLC7A6, ACO2, GLCCI1, ICE2, FASTKD4, KLC1, DYNLL1, ZGRF1, TRIQK, GSTO2, SPEG, EIPR1, ZBTB35, MPDU1, AMN1, CHD3, POMT2, CYB5R5, ZNF544, BICD1, ITPR1, SEMA6B, ARL13B, ABHD16A, ANPEP, PLCB2, APTX, ZKSCAN3, IRAG2, EIF4A2, DHTKD1, TRIM16, DHX35, ERCC2, MIMS1, PIERCE1, C1orf50, C19orf44, ZNF718, KDM1B, VCPKMT, HMG20B, NELFA, CAPN7, TBC1D22A, PPP6R3, DDHD1, DMTN, U2AF1L4, GBGT1, TRMT10B, FRS2, SLC43A3, ANKMY1
